Paper: PMC5640901 (part 3 of 3)
Source: Rummagene, which extracts columns of genes from supplementary tables. Genes are given as human symbols even where the study used another organism, and not in the table's order.

Column: 13148_2017_414_MOESM2_ESM.xlsx-Table_E19-Unnamed_2
Caption: 7.5 years. When adjusted for cell counts (eosinophils and neutrophils grouped together as granulocytes), 30**2**  Supplementary EWAS Tables E. (XLSX 2170 kb)
Genes (205): ABCB9 ABHD8 ABR ACOT7 ADAM8 ADORA3 AGPS AKT1 ALCAM ANKRD11 ANXA6 AREL1 ARHGAP17 ARHGAP26 ARID3A ATAD5 ATL3 ATP6V0E1 ATPAF2 BAG2 BICD1 BICDL1 C6orf132 CACNA1S CAMKK2 CCDC40 CCDC57 CCR3 CD244 CD86 CELF2 CFAP45 CHIT1 CHSY1 CLU CPSF4L CS CYP19A1 CYRIA DAPK2 DERA DICER1 DNAH17 DNAJC3 DOCK1 DSC1 EIF3M EPN2 EPS15 EPX ERICH5 EVL EXD3 FAM107B FAM216B FAM53A FAM53B FHIT FOXN3 FOXP1 FUCA1 GASK1B GGA2 GID4 GIPR GPD2 GPI GPR176 GSE1 GTSF1L GUCA2A HCLS1 HEXA HK2 HK3 HMBS HOOK1 HPCAL1 HTT IDO1 IGF1R IL13 IL4 IL5RA INTS9 IRGC JDP2 KEL KIAA1549L KLF1 KLHL24 KSR1 LAPTM4A LIMA1 LRRFIP2 LSM14B LYSMD2 MAML2 MAP4K4 MAX MECR MFHAS1 MINK1 MITF MLNR MRPL45 MSMP N4BP2L1 NBPF15 NCAM2 NCOR2 NDOR1 NDUFS2 NFIA NHLRC4 NKG7 NOLC1 NR0B2 OPA1 ORC1 OSBPL3 P2RY2 PAK6 PDE6A PDE6H PDGFRL PDLIM1 PDZD8 PEAK1 PHTF2 PI4KA PLEKHA7 PLGRKT PLXNC1 PODN PRAG1 PRG2 PRKCH PRKCZ PTPRS RAB11FIP4 RAB20 RCC2 RD3 RERE REXO2 RGCC RGS13 RHOBTB2 RIPOR2 RNF145 ROGDI RPS6KA2 S100A7A SAP30L SDHA SERPINC1 SGMS1 SH3PXD2A SIGLEC8 SIL1 SINHCAF SLAMF8 SLC12A4 SLC25A25 SLC25A26 SLC25A33 SLC2A8 SLC2A9 SLC35D1 SLC7A1 SLIT1 SMURF1 SND1 SPI1 SPTBN1 ST3GAL1 ST3GAL2 STAMBPL1 STAU1 STIM2 TAS2R4 TBC1D5 TCAIM TEX2 TFF1 TFF2 TFR2 TLDC2 TMEM134 TMEM86B TOMM34 TRAF1 TRERF1 TTC7A TTLL6 VCAN VKORC1L1 YTHDF2 ZDHHC17 ZDHHC18 ZFPM1 ZMIZ1 ZNF652 ZNF827

Column: 13148_2017_414_MOESM3_ESM.xlsx-Table_F1-Unnamed_10
Caption: file 1: Figure S7. Full results for all probes with a P value < 1e-**3**  Supplementary EWAS Tables F.(XLSX 645 kb)
Genes (699): A2M ABCB8 ABTB3 ACAP1 ACSL1 ACTA1 ACTRT3 ADAM11 ADAM30 ADAMTS1 ADAMTS10 ADAMTS17 ADAMTS9 ADAT1 ADCYAP1R1 ADGRD1 ADH1B ADHFE1 ADI1 ADISSP AIM2 AK1 AKAP10 AKAP5 ALCAM ALDH2 ALKBH5 ALMS1 ALX4 ANKH ANKRD11 ANKRD22 ANKRD33B ANKRD46 ANKS1B ANO10 ANO7 ARHGAP18 ARHGAP23 ARHGAP31 ARHGDIA ARHGEF10 ARHGEF28 ARID3A ARK2C ARL14EP ARL2 ARMC9 ASGR1 ASPA ASPSCR1 ATMIN ATP10A ATP13A1 ATP2C2 ATP4B ATP6V0D1 ATP6V1C1 ATP8B3 B4GALT5 BAHCC1 BARHL1 BATF2 BAZ1B BICRA BIK BIN2 BIN3 BMP8A BPIFB4 BRD4 BRF1 BSX C10orf95 C1orf141 C1orf159 C2orf68 C4orf17 CA5A CACNA2D4 CACNB1 CACUL1 CAMKMT CARMIL1 CARTPT CASQ2 CCDC102A CCDC116 CCDC57 CCDC6 CCDC88B CCL19 CCL5 CCN1 CCNB2 CD101 CD164L2 CD177 CD93 CDA CDC42BPG CDH1 CDH13 CDH15 CDH23 CDK14 CDK3 CDK8 CDO1 CECR2 CELA3A CELF5 CERS6 CFAP45 CFAP46 CFAP58 CGNL1 CHCHD5 CHD7 CHI3L1 CHIT1 CHRM1 CHRNA6 CHSY1 CIITA CLDN11 CLPB CLU CMC1 CMTR1 CNR2 COG3 COL23A1 COMT COTL1 COXFA4 CPN1 CPNE6 CPQ CREB3L2 CRYGN CRYL1 CS CTSG CTSZ CUL3 CXXC5 CYP46A1 CYYR1 DAAM2 DAB2IP DAP DAPK2 DCBLD2 DCPS DCTN2 DDX10 DEFA4 DENND2C DENND5A DICER1 DIP2C DLC1 DLL1 DMRTA2 DNAH17 DNAJB13 DNAJC17 DNAJC5 DOCK2 DOK1 DOT1L DPH1 DPPA3 DRC5 DUS1L DUSP5 DYNLT1 EBF1 EEPD1 EFR3B EHD1 ELANE ELL2 ELMO1 ENO1 ENO2 EP400 EPHA2 EPHB1 EPPK1 EPX ERICH1 EVI5L EXD3 EXOC6B F10 F12 F3 FAM110B FAM161B FAM174A FAM174B FAM174C FAM180B FAM216B FAM50B FAM53B FAM86B2 FBRSL1 FBXL12 FBXO10 FEZ1 FGD4 FKBP5 FMN2 FOXJ1 FOXJ3 FRMD4B FRMD8 FTL FTO FUCA1 GAL3ST4 GALNS GALNT12 GBGT1 GDPD5 GFRA3 GGT1 GIPR GMPR GORASP2 GP5 GP9 GPD1L GPR176 GPR39 GPR4 GPR62 GPR88 GPSM1 GPX6 GRAMD1B GRID1 GRID2IP GSR GTF2H4 GZMA GZMM H4C5 HAL HBB HCLS1 HDAC4 HELZ HEYL HIC1 HID1 HIVEP1 HLA-B HLA-DMB HLA-E HMX3 HNRNPUL1 HORMAD2 HSPA4L HSPB3 HTR1A HTRA1 HTT IFNAR1 IFT140 IGF1R IGF2BP3 IGFBP6 IGFN1 IGHMBP2 IGLON5 IGSF9B IL12A IL13 IL17D IL18 IL27 ILDR2 INO80 INPP5A INPPL1 IQGAP2 IRF2 ITGA9 ITPKB ITPR3 IVNS1ABP JARID2 JPH3 KAT6B KATNB1 KCTD10 KCTD5 KHDC4 KIAA0319L KIAA0513 KIAA1549L KIF13B KIF3B KLF16 KLF2 KLHL31 KLHL8 KPRP KRT17 KRT28 KRT8 KSR1 LAMB1 LAMB4 LASP1 LHFPL3 LMAN1 LMAN2 LMF1 LMTK1 LOC391322 LOC728743 LPCAT3 LPIN1 LRP4 LRP5 LRPAP1 LRRC3 LSM14B LSM2 LTBP1 LTBP2 LYRM9 LZTS2 M1AP MACROD1 MAGI2 MAML2 MAN1C1 MANEA MAP3K14 MAP4K2 MARCHF3 MARCO MATN1 MBOAT2 MCF2L MCM2 MDH2 MEFV MEGF6 MEGF8 METRNL METTL22 MEX3B MFSD6 MIDEAS MINDY4 MISO1 MLEC MLYCD MMS19 MNAT1 MON1B MPO MR1 MRAS MRM3 MROH6 MRPL45 MRPS18A MRPS27 MSMP MTF1 MYBL2 MYCBP2 MYLK4 MYO7B MYT1L NACC2 NADSYN1 NAV2 NBAS NEK10 NFKBID NHLH1 NID1 NINJ2 NLK NOG NOX4 NPB NPC1 NPHP4 NPL NPY1R NR2F2 NR4A2 NRROS NSF NSUN7 NTM NTNG2 NUMA1 NWD2 ODAD2 OLFML2A OR10A3 OR5H14 OR6B2 OR9A4 OSBPL10 OVOL1 OXNAD1 PACS1 PAPSS1 PARG PARP12 PARP8 PAX6 PBK PBX1 PCDHB6 PCMT1 PCNT PCYOX1 PDE4A PDE6A PDGFC PDHA2 PEAK3 PEBP4 PELI2 PGBD5 PGM2 PHGDH PHGR1 PHKG1 PHLPP1 PIK3R2 PIK3R5 PITRM1 PLEKHA8 PLEKHG3 PLK3 PLPPR3 PLXNA4 PLXNB2 PMVK PNPLA2 POFUT3 POR PPM1H PPP4R2 PRAG1 PREP PRG2 PRKCE PRKCH PRSS8 PRTN3 PSMD1 PTGFRN PTK6 PTPRCAP PTPRE QTGAL R3HCC1 RAB36 RAB40C RAD52 RADIL RASA3 RASAL1 RASGEF1B RB1 RBL2 RBM14 RBSN RCAN3 REXO2 RFX1 RFX7 RGL1 RHO RNASE11 RNASE3 RNF145 RNF157 RNF168 RNF220 ROCK2 ROPN1L RPL24 RPL26 RPRM RPS6KA1 RSL24D1 RSRC1 RTKN2 RUBCNL RUNX3 RXRA S100A12 S100A9 S100B SAA2 SAFB2 SAMD11 SBNO2 SCAND3 SCHIP1 SCLY SCML4 SCOC SCUBE1 SCUBE3 SEC16B SEC24D SEMA4B SEMA6B SEPTIN9 SERGEF SERINC5 SETD1B SFRP2 SGK1 SH2B3 SH3RF2 SH3RF3 SHF SIN3B SKI SKOR1 SLC10A1 SLC10A4 SLC17A4 SLC22A15 SLC22A24 SLC25A17 SLC25A33 SLC25A37 SLC25A38 SLC2A1 SLC37A1 SLC43A2 SLC45A4 SLC49A3 SLC67A2 SLC7A11 SLC7A5 SLC8A1 SLC9A3 SLCO5A1 SLFN13 SLIT1 SLIT3 SLX4 SMIM11 SMIM21 SMIM7 SMPD3 SMYD1 SNAP47 SND1 SNX9 SORCS2 SORL1 SPARC SPATS2 SPIDR SPIRE2 SPPL3 SPTB SPTBN1 SPTBN2 SPTBN4 SSC4D ST14 ST3GAL5 STARD4 STARD6 STIM1 STK3 SULT1A1 SYNE3 SYNJ2 TACC3 TAFA5 TBC1D28 TBC1D4 TBCD TBL1XR1 TBX15 TBX4 TEAD1 TEAD3 TEKTIP1 TENM4 TEX2 TFAP2A THNSL2 TIE1 TIPE3 TLCD3A TMCO6 TMEM101 TMEM131 TMEM132D TMEM139 TMEM161B TMEM165 TMEM167B TMEM179 TMEM232 TMEM248 TMEM52B TMEM9 TNFRSF1B TNFRSF9 TNN TNR TNS3 TNXB TPCN2 TRAF2 TREM1 TREM2 TRIM26 TRIM27 TRIM35 TRIM40 TRIM66 TRIO TRIP6 TRPM2 TRPM8 TSBP1 TSN TTC7A TUBB TUBGCP2 TUBGCP3 TYK2 UBASH3B UBE2G1 UBE2O UBXN8 UCKL1 UNC5C VIPR2 VNN1 VSIG8 VSTM2L VSX2 VWA7 WDFY1 WDFY2 WDR20 WDR73 WDR82 WFDC6 WNT1 WNT4 XDH XXYLT1 YWHAG ZBTB38 ZBTB7B ZC3H12D ZC3H3 ZCCHC14 ZFPM1 ZFR ZFYVE28 ZMIZ1 ZMPSTE24 ZNF148 ZNF215 ZNF224 ZNF23 ZNF311 ZNF335 ZNF385B ZNF664 ZNF689 ZNF696 ZNF704 ZNF710 ZNF783 ZNF787 ZNF792 ZNF853 ZNF862 ZNHIT1

Column: 13148_2017_414_MOESM3_ESM.xlsx-Table_F2-Unnamed_10
Caption: file 1: Figure S7. Full results for all probes with a P value < 1e-**3**  Supplementary EWAS Tables F.(XLSX 645 kb)
Genes (436): A2M ABCB8 ACTRT3 ADAMTS1 ADAMTS10 ADCYAP1R1 ADGRL3 ADHFE1 ADI1 AIM2 AK2 AKAP1 AKAP10 AKAP5 ALCAM ALDH2 ALKBH5 ALMS1 ALX4 ANKH ANKRD11 ANKRD22 ANKRD46 ANKS1B ANO10 APBA1 ARHGAP23 ARHGEF10 ARHGEF18 ARL14EP ASGR1 ASPA ATMIN ATP10A ATP6V1F B3GALNT2 B3GALT4 BAHCC1 BARHL2 BMP8A BMPR2 BSX C10orf95 C4orf17 CACNB1 CAMTA1 CARTPT CCDC57 CCN1 CCNB2 CCSER1 CD164L2 CDC42BPG CDH1 CDH22 CDH23 CDK2AP1 CDK3 CELF5 CENPW CEP20 CERS4 CFAP45 CFAP58 CGNL1 CHCHD5 CHD7 CHIT1 CHRM1 CLC CLDN11 CLPB CLU CNR2 COL23A1 COMT CORO1A COX7A1 COXFA4 CPM CRADD CREB3L2 CRYGN CRYL1 CSMD1 CTSG CUL3 CXCR4 CYS1 CYSTM1 CYYR1 DENND5A DICER1 DLC1 DLL1 DMRTA2 DNAJB13 DNER DNPEP DPPA3 DUS1L DYNLT1 EBF1 EBF3 EEPD1 EFHB EIF3M ENO2 EP400 EPHA4 EPX ERICH1 ETV5 EVI5L EXD3 EXOC6B F10 FAM110B FAM174B FAM216B FAM50B FBRSL1 FBXL12 FMN2 FOXJ1 FOXJ3 FRMD4B FRMD8 FTL FUCA1 GABRD GALNS GDF15 GFRA3 GGA2 GNA13 GORASP2 GP5 GPR157 GPR62 GPR88 GPSM1 GPX6 GRID2IP GSR GTF2H4 GZMA H2AC16 H3C3 H4C5 HADH HAMP HBB HCLS1 HEATR5B HIC1 HID1 HIP1 HMGN2 HMX3 HOMEZ HPCAL4 HSPB3 HTR1A HTT IFNAR1 IGF1R IGLON5 IGSF22 IGSF9B IL13 IL17D ILDR1 ILDR2 INO80 INPP5A INPPL1 IRGC JARID2 KAT6B KATNB1 KCTD5 KHDC4 KIAA2013 KIF13B KLF16 KLHL31 KPNA6 KRT28 KRT8 LASP1 LMAN2 LMF1 LMTK1 LPCAT3 LPIN1 LRP5 LRPAP1 LRPPRC LRRC3 LSM10 LSM14B LTBP1 MACROD1 MAFK MANBA MANEA MARCHF1 MBOAT2 MCF2L MCU MEGF8 METRNL METTL2A MEX3B MFSD6 MICB MIGA2 MLEC MON1B MORN3 MPO MRAS MRGBP MRPL38 MRPL45 MRPS18A MRPS27 MSMP MTHFD1L MYBL2 MYC MYCBP2 MYO7B NACC2 NADSYN1 NAGK NAV2 NBAS NEK10 NELFE NHLRC1 NOG NPC1 NPL NPY1R NR2F2 NSF NTAQ1 NTM NUMBL NUP54 NWD2 ODAD2 OGFRL1 ONECUT3 OR5H14 OVOL1 PACS1 PARP12 PBX1 PCDHB6 PCMT1 PCNT PCSK2 PDE6H PDHA2 PEAK3 PFKFB4 PHGR1 PHKG1 PITRM1 PLEKHA8 PLXNA2 PLXNA4 PMM1 PNPLA2 POLE PPP1R11 PREX1 PRG2 PRKCE PRR12 PRRC2A PSORS1C1 PTK6 PTPRE QSER1 RAB36 RAD52 RADIL RASA3 RASAL1 RASSF3 RAX2 RB1 RBL2 RBSN REXO2 RGCC RGL1 RHAG RHOBTB2 RNASE11 RNF157 RNF168 RNF220 ROPN1L RORA RPL24 RPL26 RPL37A RPRM RPS6KA2 RSL24D1 RSRC1 RUBCNL S1PR1 SAA2 SAFB2 SAMD11 SBNO2 SCAMP5 SCLY SCPEP1 SEC16B SEMA4B SEMA6B SERINC5 SFRP2 SFXN1 SGK1 SH3RF2 SH3RF3 SHANK2 SIN3B SKOR1 SLC10A4 SLC16A10 SLC17A4 SLC17A9 SLC25A33 SLC25A38 SLC2A1 SLC35F5 SLC38A8 SLC39A4 SLC67A2 SLC7A11 SLC8A1 SLCO5A1 SLIT1 SMIM21 SMPD3 SMYD1 SNAPC3 SND1 SOWAHA SPATS2 SPTBN4 SSC4D SYNE3 SYNJ2 TAFA5 TAOK1 TBX15 TBX4 TEX2 TFAP2A THNSL2 TIE1 TIMP2 TIPE3 TLCD3A TLDC2 TMC3 TMEM132D TMEM139 TMEM161B TMEM179 TMEM232 TMEM250 TMEM52B TMEM87B TMEM88 TNN TNXB TP53BP1 TPCN2 TREM1 TREM2 TRERF1 TRIM27 TRIM40 TRIM52 TRIM66 TRIO TRPM8 TSBP1 TUBB TUBGCP2 TUBGCP3 TWF1 TXNDC8 TXNRD1 TYK2 UBC UBE2G1 UBXN8 VIPR2 VNN1 VSIG8 VWA7 WDFY2 WDR75 WFDC6 WNT1 ZCCHC14 ZDHHC21 ZFPM1 ZGRF1 ZMPSTE24 ZNF148 ZNF224 ZNF23 ZNF292 ZNF300 ZNF385B ZNF501 ZNF653 ZNF664 ZNF696 ZNF787 ZNF800 ZNF862 ZNHIT3

Column: 13148_2017_414_MOESM3_ESM.xlsx-Table_F3-Unnamed_10
Caption: file 1: Figure S7. Full results for all probes with a P value < 1e-**3**  Supplementary EWAS Tables F.(XLSX 645 kb)
Genes (332): A2M ABCB6 ABCB8 ACTRT3 ADAMTS10 ADCYAP1R1 ADGRL3 ADI1 AKAP10 AKAP5 ALCAM ALDH2 ALKBH5 ALMS1 ANKH ANKRD22 ANKRD46 ANKS1B APBA1 ARHGAP23 ARHGDIA ARHGEF10 ARHGEF18 ATMIN ATP10A ATP6V1F ATP8B3 B3GALNT2 BARHL2 BMP8A BMPR2 BSX C20orf96 C4orf17 CACNB1 CARTPT CCDC116 CCNB2 CCSER1 CD164L2 CD36 CDC42BPG CDH22 CDK2AP1 CELF5 CEP20 CGNL1 CHD7 CLPB COL23A1 COMT CORO1A COX7A1 COXFA4 CRTAC1 CRYGN CRYL1 CSMD1 CTSG CXCR4 CYSTM1 DLC1 DMRTA2 DNER DNPEP DPPA3 DYNLT1 EBF3 EEPD1 EFHB EMILIN2 ENO2 EP400 ERICH1 EVI5L EXOC6B EXOSC4 F10 FAM110B FAM174B FBRSL1 FBXL12 FMN2 FOXJ3 FOXK2 FRMD8 GABRD GALNS GALNT14 GFM1 GFRA3 GGA2 GP5 GPR157 GPR62 GPR88 GPSM1 GPX6 GRID1 GRID2IP GSR GTF2H4 GTPBP4 H2AC16 H4C5 HADH HAMP HCRTR2 HEATR5B HID1 HIP1 HMGN2 HMX3 HPCAL4 HSPB3 HTR1A HYCC1 IFNAR1 IGF1R IGLON5 IGSF9B IL17D ILDR1 ILDR2 INO80 INPP5A INPPL1 ITPKB JARID2 KATNB1 KCTD5 KHDC4 KIAA2013 KLF16 KRT8 LMF1 LMTK1 LRP5 LRPAP1 LRPPRC LRRC3 LSM10 LTBP1 LYSMD3 MACROD1 MAFK MAGI2 MANBA MANEA MARCHF1 MBOAT2 MCF2L MEGF8 METTL2A MEX3B MIGA2 MON1B MORC2 MORN3 MRAS MRGBP MRPS27 MTHFD1L MYBL2 MYC MYCBP2 MYO7B NAGK NBAS NEK10 NELFE NHLRC1 NOG NPC1 NPY1R NR2F2 NSF NTAQ1 NTM NTNG2 NUMBL NUP54 NWD2 ODAD2 ONECUT3 OR5H14 OVOL1 PACS1 PARP12 PATE4 PCDHB6 PCMT1 PCNT PDHA2 PELI2 PHKG1 PHLDA2 PITRM1 PLXNA2 PLXNA4 PLXNC1 PMM1 POLE PPP1R11 PPP4R2 PREX1 PRKCE PRR12 PRRC2A PSORS1C1 PTK6 PTPN9 PTPRE QSER1 RAB36 RAD52 RADIL RASA3 RASAL1 RBSN RHAG RHEB RNF157 RNF168 RNF220 ROCK2 ROPN1L RORA RPL24 RPL26 RPL37A RPRM RPS6KA2 RSL24D1 RSRC1 RUBCNL SAA2 SAFB2 SCAMP5 SCLY SCPEP1 SEMA4B SEMA6B SFRP2 SFT2D2 SFXN1 SGK1 SH3RF2 SH3RF3 SHANK2 SIN3B SKOR1 SLC10A4 SLC15A4 SLC16A10 SLC17A9 SLC25A33 SLC25A38 SLC35F5 SLC38A8 SLC67A2 SLC7A11 SLC8A1 SLIT1 SMIM21 SMPD3 SOWAHA SOX11 SPATA33 SPATS2 SPTBN4 SSC4D ST8SIA5 SYNE3 TAFA5 TAS2R4 TBX15 TBX4 TEX2 TFAP2A THNSL2 TIMP2 TLCD3A TMED10 TMEM132D TMEM139 TMEM161B TMEM179 TMEM232 TMEM250 TMEM87B TMEM88 TNK2 TNXB TP53BP1 TREM2 TRIM27 TRIM40 TRIM52 TRIM66 TRPM8 TSBP1 TSHZ3 TTC7B TUBB TUBGCP2 TUBGCP3 TWF1 TXNRD1 TYK2 UBC UBXN8 VNN1 VPS72 VSIG8 VWA7 WDFY2 WDR75 WFDC6 WNT1 ZCCHC14 ZMPSTE24 ZNF148 ZNF224 ZNF23 ZNF292 ZNF300 ZNF385B ZNF501 ZNF664 ZNF696 ZNHIT3

Column: 13148_2017_414_MOESM3_ESM.xlsx-Table_F4-Unnamed_10
Caption: file 1: Figure S7. Full results for all probes with a P value < 1e-**3**  Supplementary EWAS Tables F.(XLSX 645 kb)
Genes (375): AACS AAK1 AARS1 ABAT ABHD5 ACADL ACTR1A ADAM32 ADAMTS6 ADAP1 ADIPOQ AGPAT4 AHNAK AKAP7 ANKH ANKLE1 ANKRD33B AP1S3 AP3B1 AQP1 ARHGDIB ARHGEF10 ARHGEF12 ARL8B ARRDC5 ASB8 ATAD5 ATL3 ATOH8 ATP6V0E1 ATPAF2 B3GLCT BCL6B BICRA BIN3 BMP6 BOC BORCS5 C1orf115 C2CD4A C5orf58 C8orf58 CAMSAP1 CAPG CBARP CBX4 CCDC126 CCDC40 CCDC57 CCDC93 CCNP CD164L2 CD48 CD7 CD72 CDC73 CDK7 CDPF1 CEBPB CECR2 CHD5 CHL1 CHRM1 CIB3 CKM CMIP CMYA5 CNTN2 COG3 COL5A1 COQ5 CPSF4L CR1L CRYBB2 CSAD CYP4F22 CYRIA DAP DAPK2 DBX1 DDX27 DDX6 DEFB128 DFFB DHFR DIP2C DIPK1A DMRT3 DMRTA2 DNAH17 DNAH2 DOC2A DPF3 DUSP26 EBF3 ECT2L EFCAB14 EFNA5 EHD1 EHMT1 EIF3M ELK3 ELL2 EML5 EPS15L1 EPS8 EPX ERCC5 ERGIC1 ERO1A ETV6 EVL EXD3 EXOC3L2 FAM149A FAM171A1 FAM216B FAM228A FAM86B2 FAM91A1 FCRL6 FHAD1 FLG2 FMO1 FNTB FOXJ3 FRMD4A FSTL3 FUCA1 FXYD4 GBX1 GDF3 GFI1 GID4 GMIP GNA12 GNG12 GPI GPR176 GPSM2 GRAMD2B GRB10 GSTO2 GUCA2A GUSB H2BC12 HAAO HDAC1 HEATR6 HINT2 HK2 HLA-A HOOK1 HTT IFRD1 IGF1R IGF2BP3 IL18 IL20 IL9 INPP5A IRGC ITGB7 JADE1 JAKMIP2 JMJD8 KAT6B KATNB1 KIAA0513 KIAA0825 KIDINS220 KIF13B KL KLHDC7A KLHL29 KRR1 KRT17 LEAP2 LETM1 LGI2 LHFPL2 LINGO3 LIPC LIX1 LMAN2 LONP1 LOXHD1 LPCAT2 LPCAT3 LPIN1 LRP1B MAML3 MAN2A2 MAP2K6 MAP3K11 MARCHF3 MED13L MEGF11 MEGF8 MFHAS1 MGAT3 MICAL2 MIEF1 MINDY3 MIS12 MORC3 MPO MRPL45 MSANTD2 MSANTD3 MSMP MUL1 MYO15A MYOM2 MYT1L N4BP1 NADK NALF1 NATD1 NCK1 NEDD9 NEK10 NHLRC4 NKAIN3 NODAL NR0B2 NUP205 NUP43 OR8U8 P4HA3 PATJ PCDH18 PCYT1A PDE6H PDLIM1 PDZD2 PFKFB3 PKD1L1 PLEKHA8 PLEKHM3 PLGRKT PLK1 PLXNC1 PPIL1 PPM1L PPP1R11 PPP1R16B PPP1R35 PPP2R2C PRAG1 PRG2 PRG3 PRKCH PTPRG PXDN QTGAL RAB11FIP4 RAB31 RAB7A RAVER1 RBKS RBL2 RCSD1 REXO2 RFTN1 RFTN2 RGCC RHEBL1 RHO RHOBTB3 RLIG1 RNF220 RNF44 RPS23 RPS6KA2 RPS7 RPS9 RXFP4 SCD SDHA SECISBP2L SERINC5 SGMS1 SH3BP1 SH3PXD2B SIGLEC15 SIGLEC8 SIM1 SKI SLC12A7 SLC2A13 SLC2A5 SLC39A4 SLC5A12 SLC6A1 SLC7A1 SLC7A11 SLC9A3 SLCO2A1 SLMAP SMYD2 SND1 SNX13 SNX29 SORCS2 SPOCK1 SPRR4 SPRY2 SRSF4 STK32C STX7 TBC1D1 TBC1D16 TBC1D21 TBC1D22A TBX2 TECPR1 TESK2 TFR2 TGFB1 TLDC2 TMEM109 TMEM120B TMEM131 TMEM143 TMEM181 TMEM184B TMEM266 TMEM41A TMEM52 TMTC1 TOMM34 TOP1MT TRANK1 TRERF1 TRIM15 TRIM26 TRIM27 TRMT6 TSHR TTBK1 TTC17 TTC7A TTC7B TUFM TYK2 UAP1 UBASH3B UBE2D1 USP32 USP47 VKORC1L1 VWA5B2 VWA8 WASF3 WASHC4 WWP1 ZBED3 ZBTB12 ZBTB38 ZBTB48 ZCCHC10 ZFPM1 ZFYVE21 ZNF304 ZNF48 ZNF486 ZNF516 ZNF709 ZNF710 ZNF792 ZNF814 ZNF846 ZNF862 ZSWIM4

Column: 13148_2017_414_MOESM3_ESM.xlsx-Table_F5-Unnamed_10
Caption: file 1: Figure S7. Full results for all probes with a P value < 1e-**3**  Supplementary EWAS Tables F.(XLSX 645 kb)
Genes (426): AACS AAK1 ABAT ABHD5 ACADL ACOT7 ACTR1A ADAM32 ADAMTS6 ADIPOQ AGPAT4 AHNAK AKAP7 ANKH ANKLE1 AP1S3 AP3B1 AQP1 ARHGDIB ARHGEF10 ARHGEF12 ARHGEF5 ARID3A ARL8B ASB8 ASCC1 ATAD5 ATL3 ATOH8 ATP6V0E1 ATPAF2 B3GLCT BATF2 BCL6B BICRA BMP6 BOC BORCS5 C1orf115 C1orf159 C1orf198 C2CD4A C5orf58 C6orf132 CACNA2D4 CACNG7 CAMSAP1 CAPG CATSPER4 CBARP CBX4 CCDC126 CCDC127 CCDC40 CCDC57 CCDC93 CCL18 CD164L2 CD48 CD7 CD72 CDC73 CEBPB CEBPE CECR2 CFAP45 CFL1 CHD5 CHL1 CHRM1 CHST15 CIB3 CKM CMIP CNGA4 CNTN2 COG3 COQ5 CPA3 CPSF4L CR1L CRYBB2 CSMD1 CYP4F22 CYP4V2 CYRIA DAAM2 DAP DAPK2 DBX1 DDX27 DDX6 DEFB128 DENND5A DFFB DIP2C DIPK1A DMRT3 DMRTA2 DNAH17 DNAH2 DNAJC18 DOC2A DUSP26 EBF3 ECT2L EFCAB14 EFNA5 EHD1 EHMT1 EIF3M ELK3 ELL2 EML5 EPAS1 EPS15 EPS15L1 EPS8 EPX ERCC5 ERGIC1 ERO1A ETV6 EVL EVPL EVPLL EXD3 EXOC3L2 FAM107B FAM149A FAM216B FAM53B FAM86B2 FAM91A1 FBXO46 FCN1 FHAD1 FLG2 FMO1 FNTB FOXJ3 FSCN3 FTL FUCA1 GALR2 GBX1 GCHFR GDF3 GDPD5 GFI1 GID4 GNA12 GNG12 GPATCH1 GPI GPR176 GPSM2 GRAMD2B GRB10 GSTO2 GUCA2A GUSB HDAC1 HDAC4 HEATR6 HK2 HLA-A HLA-DMB HLA-DQA2 HOMEZ HOOK1 HTT IFRD1 IGF1R IGF2BP3 IL13 IL18 IL20 IL33R IL9 INPP5A IRGC ITGB7 ITGB8 JADE1 JAKMIP2 KAT6B KATNB1 KCTD2 KIAA1549L KIDINS220 KIF13B KL KLHDC7A KLHL29 KRR1 KRT17 KSR1 LARP4B LETM1 LGI2 LHFPL2 LINGO3 LIPC LIPT2 LIX1 LMAN2 LOXHD1 LPCAT2 LPCAT3 LPIN1 LRRC26 LSM12 LYG2 MAML2 MAML3 MAN1C1 MAN2A2 MAP2K6 MAP3K11 MAP3K9 MARCHF3 MED13L MEGF11 MEGF8 MFHAS1 MFSD2B MGAT3 MICAL2 MIEF1 MINDY3 MIPEP MMP20 MNT MPZL3 MRPL45 MSANTD2 MSMP MUL1 MYO15A MYOM2 MYT1L N4BP1 NADK NALF1 NATD1 NCAM2 NCAPD2 NCK1 NEDD9 NEK10 NGFR NHLRC4 NIBAN1 NKAIN3 NMU NODAL NOLC1 NOM1 NPEPPS NR0B2 NR2F1 NUP205 NUP43 NXN OPRD1 OR8U8 OSBP2 OSBPL6 OXNAD1 P4HA3 PADI6 PATJ PCDH18 PCED1B PCGF3 PCYT1A PDE6H PDLIM1 PDZD2 PFKFB3 PFKFB4 PHGDH PIP4K2A PKD1L1 PLEKHA8 PLEKHM3 PLGRKT PLK1 PLXNC1 PPIL1 PPM1L PPP1R35 PRAG1 PRG2 PRG3 PRKCH PRRT4 PTPRG PXDN QTGAL RAB11FIP4 RAB31 RAB7A RBKS RBL2 RCSD1 REXO2 RFTN1 RGCC RHEBL1 RNF220 RNF44 RPS6KA2 RPS9 SCD SCN8A SDHA SECISBP2L SEMA5B SERINC5 SFTA2 SGMS1 SGPP2 SH3PXD2A SH3PXD2B SIGLEC15 SIGLEC8 SKI SLC12A7 SLC2A13 SLC39A4 SLC5A12 SLC6A1 SLC7A1 SLC7A11 SLC9A3 SLMAP SMIM11 SMYD2 SND1 SNX13 SNX29 SOAT1 SPART SPICE1 SPIDR SPOCK1 SPRR4 SPRY2 SRSF4 STAMBPL1 STK32C STX7 SYNGAP1 SYT17 TBC1D1 TBC1D16 TBC1D21 TBC1D22A TBX2 TECPR1 TESK2 TEX2 TFR2 TGFB1 TLDC2 TMEM109 TMEM131 TMEM143 TMEM181 TMEM184B TMEM250 TMEM266 TMEM52 TMOD3 TMTC1 TNF TOMM34 TOP1MT TRA2B TRANK1 TRERF1 TRIM15 TRIM16 TRIM26 TRIM27 TRPC3 TSC22D1 TSHR TTC17 TTC7A TTC7B TTLL4 UAP1 UBE2D1 UBR1 UNC5C USP32 VKORC1L1 VWA5B2 VWA8 WASF3 WASHC4 WWP1 XKR5 ZBED3 ZBTB12 ZBTB32 ZBTB48 ZBTB7A ZCCHC10 ZFPM1 ZFYVE21 ZNF304 ZNF346 ZNF48 ZNF516 ZNF704 ZNF709 ZNF710 ZNF785 ZNF792 ZNF846 ZNF862 ZSWIM4

Column: 13148_2017_414_MOESM3_ESM.xlsx-Table_F6-Unnamed_10
Caption: file 1: Figure S7. Full results for all probes with a P value < 1e-**3**  Supplementary EWAS Tables F.(XLSX 645 kb)
Genes (242): AACS AADAC ABAT ABHD5 ACADL ACOT7 ADAM32 ADAMTS6 ADIPOQ AHNAK AKAP7 ANKH ANKLE1 ANKRD39 AP1S3 AP3B1 APCS ARHGDIB ARHGEF10 ARHGEF12 ARL8B ATAD5 ATOH8 ATXN7L1 BCL6B BICRA C1orf115 C2CD4A CACNA2D4 CBX4 CCDC40 CCDC6 CCDC93 CCNP CD164L2 CD1D CDC73 CHD5 CHL1 CHST15 CIB3 CKM CLPS CMIP CNTN2 COQ5 CSAD CYP4F22 CYP4V2 DAAM2 DBX1 DDX27 DDX6 DEFB128 DIPK1A DMRT3 DMRTA2 DNAJC18 DOC2A DUSP26 EFCAB14 EFNA5 EHMT1 EIF3J ELK3 EML5 EPAS1 EPS8 ERCC5 ERGIC1 ERO1A EVPL EXOC3L2 FAM149A FAM216B FAM228A FHAD1 FLG2 FMO1 GBX1 GCHFR GDF3 GPATCH1 GPI GPR37 GPSM2 GRAMD2B GRID1 GSTO2 HAAO HDAC1 HEATR6 HINT2 HINT3 HLA-DMB HLA-DQA2 HLA-DQB2 IBA57 IGF1R IGF2BP3 IL9 INPP5A IRGC ITGB8 JAKMIP2 KIDINS220 KLHL29 KRR1 KRT17 LETM1 LGI2 LHFPL2 LINGO3 LIPC LIPT2 LRRC26 MAML3 MAP2K6 MAP3K11 MBLAC1 MED13L MEGF8 MIEF1 MNT MPZL3 MSANTD2 MTA1 MUL1 MYO15A MYOM2 N4BP1 NALF1 NATD1 NEDD9 NEK10 NEMP2 NEURL1B NHLRC4 NIBAN1 NKAIN3 NKG7 NMU NOM1 NOXA1 NR2F1 NTM NUP205 NUP43 OPRD1 OR8U8 P4HA3 PADI6 PCDH18 PCGF3 PLEKHM3 PLK1 PLXDC1 PPIL1 PPM1L PPP1R35 PRLHR PRRT4 PXDN RCSD1 RHAG RHEBL1 RHO RHOBTB3 RNF220 RNF44 RPS7 RPS9 SAV1 SECISBP2L SEMA5B SH3BP1 SH3PXD2B SHANK3 SKI SLC12A7 SLC2A5 SLC5A12 SLC6A1 SLC9A3 SLCO2A1 SMIM11 SMYD2 SNRPA SNX13 SOAT1 SPART SPICE1 SPRR4 SPRY2 SRPK2 SRSF4 STAMBPL1 STK32C STX7 SYT17 TBC1D16 TBC1D21 TBX2 TECPR1 TGFB1 TMEM120B TMEM143 TMEM184B TMEM266 TMEM52 TMTC1 TMX1 TOGARAM2 TRA2B TRAPPC14 TRIM15 TRIM26 TRIM27 TRIM31 TRIM68 TRPC3 TSC22D1 TTLL12 TTLL4 UAP1 USP32 VENTX VWA5B2 WASF3 WASHC4 ZBED3 ZNF25 ZNF304 ZNF346 ZNF486 ZNF609 ZNF704 ZNF709 ZNF710 ZNF785 ZNF846 ZSWIM4
